Paper: PMC6530398
Source: Rummagene, which extracts columns of genes from supplementary tables. Genes are given as human symbols even where the study used another organism, and not in the table's order.

Column: fped-07-00191.nxml--ID
Caption: first word production was 13.27 months (SD = 1.74). Individual data are shown in **Table 2**  Characteristics of children with NHS12S13S14S15S16S17S18S19S20S21S22S23S24S25S26S27S28S29S30S31S32S33S34S35S36S37S38S39S40S41MeanSD
Genes (17): RPS20, RPS18, RPS24, RPS19, RPS16, RPS15, RPS25, RPS27, HTR1E, RPS23, FAU, RPS28, RPS13, RPS17, RPS26, RPS21, RPS29
